Source: Rummagene, which extracts columns of genes from supplementary tables. Genes are given as human symbols even where the study used another organism, and not in the table's order.

Genes (10): MTOR, VEGFA, SLC2A1, STAT3, HSPA5, GAPDH, HMOX1, MAPK14, ATF3, JUN
Column: etm-25-01-11759.nxml--Gene
Caption: 3 (ATF3), solute carrier family 2 member 1 (SLC2A1), and GAPDH, as listed in **Table I**  Primer sequencesSTAT3JUNMTORVEGFHMOX1HSPA5MAPK14ATF3SLC2A1GAPDH

Genes (49): DRD5, MTOR, ATG5, TNFAIP3, SLC3A2, ZNF419, CEBPG, EPAS1, ALOXE3, AKR1C3, DDIT4, ATG16L1, STAT3, NRAS, SLC2A1, LONP1, HMGB1, VEGFA, PSAT1, TFRC, MAPK9, GCH1, GABARAPL2, JUN, RB1, LPCAT3, TFR2, ACSL4, SNX4, SLC2A6, ATF3, HSPA5, SETD1B, CHMP5, SLC38A1, FLT3, CBS, BRD4, CDKN1A, MT3, CXCL2, ATG3, PRDX6, HSPB1, MAPK14, FADS2, CYBB, HMOX1, PLIN2
Column: Supplementary_Data.xlsx-table_s1-Table_S1_Utilized_ferroptosis-associated_genes
Caption: website (bioinfogp.cnb.csic.es/tools/venny/index.html/version 2.1) (21). The heatmap and PCA were used for analysing ferroptosis-associated genes (**Table SI**)  Utilized ferroptosis-associated genes

Paper: PMC9780523
